Gene lists read by software from the paper's tables and supplementary files (Rummagene). Names were converted to human gene symbols, whatever the organism studied; row order is not kept.

Genes (423): ABCB1, ABL2, ACACA, ACACB, ACHE, ADAM17, ADCY10, ADK, ADORA1, ADORA2A, ADORA3, ADRA1A, ADRA1D, ADRA2A, ADRA2B, ADRA2C, ADRB1, ADRB2, ADRB3, AGTR1, AKT1, AKT2, ALOX5, APOB, APP, AR, ASIC3, AURKA, AURKB, AVPR1A, AVPR1B, AVPR2, BACE1, BAZ2A, BCHE, BCL2, BCL2L1, BIRC2, BLK, BRAF, BRD2, BRD3, BRD4, BRS3, CA1, CA12, CA13, CA14, CA2, CA3, CA4, CA5A, CA6, CA7, CA9, CACNA1B, CACNA1S, CALCRL, CASP1, CASP3, CASP7, CASP8, CASR, CCKBR, CCNT1, CCR1, CCR2, CCR3, CCRL2, CDC42BPB, CDK1, CDK2, CDK5, CDK9, CETP, CHEK1, CHRM1, CHRM2, CHRM3, CHRM4, CHRM5, CHRNA3, CHRNA4, CHRNA7, CLK1, CLK4, CNR2, CPT1A, CREBBP, CRHR1, CRHR2, CSK, CSNK2A1, CTSA, CTSB, CTSC, CTSE, CTSK, CTSS, CXCR2, CXCR3, CYP19A1, CYP26A1, CYP2C19, CYP2C9, CYP2D6, CYP3A4, DDR1, DDR2, DGAT1, DPP4, DPP7, DPP8, DPP9, DRD1, DRD2, DRD3, DRD4, DRD5, EBP, EBPL, ECE1, EDNRA, EDNRB, EGFR, EIF4E, ELANE, ELOVL6, ENPP2, EPHA1, EPHA2, EPHA3, EPHA4, EPHA5, EPHA6, EPHA8, EPHB1, EPHB2, EPHB3, EPHB4, EPHB6, EPHX2, ERBB2, ESR1, ESR2, ESRRA, ESRRB, ESRRG, F10, F11, F2, F2R, F2RL3, F9, FAP, FDFT1, FGFR1, FGFR3, FGR, FKBP1A, FKBP1B, FKBP4, FKBP5, FLT3, FRK, FYN, GALR1, GALR2, GCGR, GHSR, GNRHR, GPBAR1, GPER1, GPR119, GPR52, GPR88, GRB2, GRIA2, GRIN2B, GRM2, GSK3A, GSK3B, HCK, HDAC1, HDAC2, HDAC3, HDAC4, HDAC5, HDAC7, HDAC8, HDAC9, HRH1, HRH2, HRH3, HRH4, HSD11B1, HSD17B1, HSD17B2, HSP90AA1, HSP90AB1, HSP90B1, HTR1A, HTR1B, HTR1D, HTR1F, HTR2A, HTR2B, HTR2C, HTR3A, HTR5A, HTR6, HTR7, HTT, IGF1R, IKBKB, IMPDH1, IMPDH2, INSR, ITGAL, JAK1, JAK2, JAK3, KCNA5, KCNH2, KCNJ1, KDM1A, KDR, KHK, KIF11, KISS1R, KIT, LCK, LIPE, LTA4H, LYN, MALT1, MAOA, MAOB, MAP2K2, MAP2K5, MAP2K7, MAP3K14, MAP3K20, MAP4K1, MAPK1, MAPK10, MAPK11, MAPK14, MAPK8, MAPK9, MC1R, MC5R, MCHR1, MDM2, MME, MMP1, MMP13, MMP2, MMP3, MMP8, MMP9, MOGAT2, MTOR, NOS1, NOS2, NPY2R, NPY5R, NR1D1, NR1H4, NR1I2, NR3C1, NTRK1, NTRK2, NTRK3, OPRD1, OPRK1, OPRL1, OPRM1, OXTR, P2RY12, PARP1, PARP2, PBK, PDCD4, PDE2A, PDE4A, PDE4B, PDE4D, PDE5A, PDE6D, PDE7A, PGA5, PGC, PGR, PI4KB, PIK3C2A, PIK3C2B, PIK3C3, PIK3CA, PIK3CD, PIK3CG, PIM1, PIM2, PIM3, PIP4K2C, PKMYT1, PLA2G4A, PLA2G7, PLD1, PLD2, PLK1, PLK3, PNMT, PNP, POLA1, PPARA, PPARD, PPARG, PPIA, PPP3CA, PRKCA, PRKCD, PRKCE, PRKCG, PRKCQ, PRKD1, PRKD2, PRKDC, PRKX, PRMT3, PRSS1, PSMB1, PSMB2, PSMB5, PTAFR, PTGDR, PTGDR2, PTGER1, PTGER2, PTGER3, PTGER4, PTGES, PTGFR, PTGIR, PTGIS, PTGS1, PTGS2, PTK2, PTK2B, PTPN1, PTPN2, PTPN22, PTPN7, PTPRC, RARA, RARB, RARG, REN, ROCK1, ROCK2, RORC, ROS1, RPS6KB1, S1PR2, S1PR3, SCARB1, SCN10A, SCN9A, SF3B3, SFRP1, SHBG, SHH, SIGMAR1, SIRT1, SLC22A2, SLC22A6, SLC29A1, SLC33A1, SLC47A1, SLC6A1, SLC6A2, SLC6A3, SLC6A4, SLC6A5, SLC6A9, SMO, SMPD2, SOAT1, SRD5A1, SSTR1, SSTR2, SSTR3, SSTR4, SSTR5, STK10, STS, SYK, TAAR1, TACR1, TACR2, TACR3, TAOK1, TAOK3, TBXA2R, TBXAS1, TEK, THRA, THRB, TIE1, TKT, TNNI3K, TRAP1, TRIM24, TRPV1, TRPV4, TTK, TYK2, TYMS, TYRO3, VCP, WDR5, XIAP, YES1
Column: Table2.XLSX-Sheet1-target
Caption: Click here for additional data file

Genes (8): FKBP5, FOS, FOXO3, GAPDH, MCL1, PMAIP1, SOD2, STAT3
Column: fphar-12-714643.nxml--Unnamed_0
Caption: evaluated by the 2−ΔΔCt method. The sequences of RT‐PCR primers are the following (5–3′, **Table 1**)  The sequences of RT‐PCR primersSTAT3MCL1PMAIP1SOD2FOXO3FOSFKBP5GAPDH

Paper: PMC8546369
